Paper: PMC5642107
Gene lists read by software from the paper's tables and supplementary files (Rummagene). Names were converted to human gene symbols, whatever the organism studied; row order is not kept.

Column: NIHMS907763-supplement-7.xlsx-Sheet1-Genes_up-regulated_in_Cluster_3
Caption: Ifi30 were found among the genes most significantly correlated with age in human microglia (**Table S6**)
Genes (515): ACTG1, ACTR3, ADAMTS1, AHCY, AKR1A1, ALDOA, ANAPC11, ANKH, ANLN, ANXA2, AP2M1, APBB2, APOE, ARHGDIA, ARPC1B, ARPC2, ASF1B, ASS1, ATAD2, ATAD5, ATP1A1, ATP1B3, ATP5F1B, ATP5F1C, ATP5MC1, ATP5MJ, ATP5PF, ATP6V1A, ATP6V1B2, ATP6V1C1, ATXN10, AURKA, AURKB, AXL, AZIN1, B2M, BANF1, BAZ1B, BCL2L1, BHLHE40, BRCA1, BRCA2, BTF3, BUB1, BUB1B, C1QBP, C3AR1, C4orf46, C5AR1, CAD, CADM1, CALR, CALU, CANX, CAPG, CAPRIN1, CBX5, CCDC38, CCL2, CCL3L3, CCL4, CCNA2, CCNB1, CCNB2, CCNE1, CCNE2, CCNF, CCT2, CCT3, CCT4, CCT5, CCT6A, CCT7, CCT8, CD244, CD44, CD63, CD68, CD72, CD74, CD83, CD9, CDC20, CDC37, CDC45, CDC6, CDC7, CDCA2, CDCA3, CDCA5, CDCA7, CDCA7L, CDCA8, CDK1, CDK4, CDK6, CDKN1A, CDT1, CENPE, CENPI, CENPM, CENPN, CENPS-CORT, CFL1, CH25H, CHAF1A, CHAF1B, CHTF18, CIAO2A, CIMIP2A, CIP2A, CISD2, CIT, CKAP2L, CKS1B, CLEC7A, CLN5, CLPTM1, CLSPN, CMPK1, CORO1C, COX4I1, COX7A2, COX7B, CPD, CRELD2, CRTAP, CS, CSF1, CSRP1, CST7, CSTB, CTSB, CTSC, CTSZ, CXCL10, CXCL16, CYBB, DCK, DDOST, DDX39A, DEK, DHFR, DLGAP5, DNA2, DNAJC9, DNMT1, DSCC1, DTL, DUT, E2F8, EEF1A1, EEF1B2, EEF1G, EEF2, EIF1AX, EIF2S1, EIF2S3, EIF3A, EIF3H, EIF3L, EIF4A1, EIF4E, EIF5A, ELOVL1, ELOVL5, EPRS1, ERCC6L, ERI1, ESCO2, ETF1, EXO1, EZH2, FAM111A, FAM20C, FASN, FCER1G, FEN1, FGR, FLNA, FOXM1, FTH1, FTL, FUCA2, FXYD5, G3BP1, GAA, GADD45B, GAPDH, GATM, GINS1, GINS2, GMNN, GNAS, GNG5, GOLT1B, GPAA1, GPI, GPR84, GPS1, GRN, GUSB, H2AZ1, HAT1, HELLS, HIF1A, HINT1, HLA-A, HMGB2, HMGN1, HNRNPAB, HNRNPDL, HNRNPF, HPF1, HPRT1, HSD17B12, HSP90AA1, HSP90AB1, HSP90B1, HSPA4, HSPA5, HSPA8, HSPA9, HSPD1, HSPE1, ID2, IDH3A, IER3, IFI16, IFI30, IFI44, IFITM3, IFRD1, IL1A, IL2RG, IMMT, IMPDH2, IPO5, IRF7, KIF11, KIF18A, KIF18B, KIF22, KIF23, KIF4A, KNSTRN, KNTC1, LAT2, LCP1, LDHA, LGALS3, LGALS3BP, LIG1, LILRB4, LIPA, LMNB1, LPL, LRPAP1, LY86, LYZ, MANF, MAT2A, MCM10, MCM2, MCM3, MCM4, MCM5, MCM6, MCM7, MDH2, MELK, MFSD1, MFSD12, MIF, MKI67, MORF4L2, MRPL12, MTCH2, MTHFD2, MXD3, MYO1E, NACA, NAGLU, NAP1L1, NASP, NCAPD2, NCAPG, NCAPG2, NCAPH2, NCLN, NDC80, NEIL3, NEK2, NME1, NME2, NONO, NOP56, NOP58, NPC2, NPM1, NSD2, NUCLEOLIN, NUDC, NUSAP1, OAS1, OSER1, OXCT1, P4HB, PA2G4, PABPC1, PAICS, PAQR4, PBK, PCNA, PDIA3, PDIA4, PDIA6, PDLIM7, PEA15, PEBP1, PGAM1, PGK1, PHB2, PHGDH, PIMREG, PKM, PKMYT1, PLAUR, PLD3, PLEK, PLK3, PMF1, PMF1-BGLAP, POLA1, POLD1, POLE, POLE2, PPIA, PPIB, PPM1G, PRDX1, PRDX4, PRELID1, PRIM1, PSAT1, PSMA1, PSMA4, PSMA6, PSMB1, PSMB6, PSMB8, PSMC3IP, PSMC5, PSMD12, PSMD2, PTBP1, PTGES3, QPCT, RAB7B, RACK1, RAD18, RAD51, RAD51AP1, RAD54B, RAI14, RAN, RANBP1, RBBP7, RBM3, REXO2, RFC4, RPL10, RPL10A, RPL12, RPL13, RPL13A, RPL14, RPL15, RPL17, RPL19, RPL21, RPL23, RPL27, RPL27A, RPL28, RPL3, RPL36AL, RPL37A, RPL39, RPL4, RPL5, RPL6, RPL7A, RPL8, RPL9, RPLP0, RPN1, RPN2, RPS11, RPS12, RPS13, RPS15, RPS15A, RPS16, RPS18, RPS19, RPS2, RPS20, RPS24, RPS26, RPS27A, RPS27L, RPS3, RPS5, RPS6, RPS7, RPS8, RPSA, RRM1, RRM2, RTCB, RUVBL2, SAE1, SCPEP1, SDC3, SDF2L1, SERBP1, SERP1, SERPINE2, SET, SGO1, SHCBP1, SKP2, SLAMF9, SLBP, SLC15A3, SLC16A3, SLC25A25, SLC25A4, SLC25A5, SLC29A1, SLC2A6, SLC38A10, SLC43A3, SLC7A1, SMC1A, SMC2, SMC4, SNRPA1, SNRPB, SNRPD1, SNRPF, SNX3, SPC25, SPCS3, SPP1, SRM, SSR4, SSRP1, STIL, STIP1, STMN1, SUMO2, SUPT16H, SWI5, TACC3, TAGLN2, TAP1, TCF19, TCP1, TEDC1, TFDP1, TICRR, TIMELESS, TIMM50, TIPIN, TK1, TKT, TLR2, TMED3, TMED9, TMEM132A, TNF, TOMM20, TOMM40, TOP2A, TOPBP1, TPD52, TPI1, TPT1, TRA2B, TSPO, TTK, TUBA1B, TUBA1C, TUBB, TUBB6, TUBE1, TXN, TXNRD1, UAP1L1, UBE2D3, UBE2T, UHRF1, UNG, USP14, VARS1, VDAC1, VMP1, WDHD1, XPO1, ZBP1, ZGRF1, ZMYND15, ZWILCH

Column: NIHMS907763-supplement-7.xlsx-Sheet1-Genes_up-regulated_in_Cluster_7
Caption: Ifi30 were found among the genes most significantly correlated with age in human microglia (**Table S6**)
Genes (249): AAAS, ACTG1, ACTR3, AHCY, ALG8, ANKLE1, ANLN, APOBEC3B, ARHGAP11A, ARHGAP19, ARHGEF39, ARL6IP1, ASF1B, ASPM, ATAD2, ATP5F1B, ATP5MC3, AURKA, AURKB, BARD1, BIRC5, BRCA1, BUB1, BUB1B, BUB3, C4orf46, CAPG, CBX3, CBX5, CCDC88A, CCL13, CCL2, CCL3L3, CCL4, CCNA2, CCNB1, CCNB2, CCNF, CCT7, CD9, CDC20, CDC25B, CDC25C, CDCA2, CDCA3, CDCA5, CDCA8, CDK1, CDK5RAP2, CDKN1A, CDKN2C, CDKN3, CENPA, CENPE, CENPF, CENPL, CENPM, CENPP, CEP128, CEP55, CH25H, CHAF1A, CHTF18, CIMIP2A, CIP2A, CIT, CKAP2, CKAP2L, CKAP5, CKS1B, CKS2, CNOT6L, CTSC, CTSZ, CXCL10, DEK, DEPDC1, DIAPH3, DLGAP5, ECT2, EFCAB11, EIF4E, EIF5A, EME1, ESCO2, ESPL1, EXO1, EXOSC9, EZH2, FBXO5, FLNA, FOXM1, FTH1, G3BP1, GAPDH, GAS2L3, GCAT, GPR84, GTSE1, GUSB, H2AX, H2AZ1, H2AZ2, HJURP, HMGB2, HMGN1, HSP90AA1, HSP90AB1, HSP90B1, HSPA14, IFI30, IMPDH2, INCENP, IQGAP3, JPT1, KIF11, KIF14, KIF15, KIF18A, KIF18B, KIF20A, KIF20B, KIF22, KIF23, KIF2C, KIF4A, KIFC1, KNL1, KNSTRN, KPNA2, LAT2, LDHA, LMF2, LMNB1, LY86, MAD2L1, MCM5, MELK, MIS18BP1, MKI67, MTCH2, MXD3, MYEF2, NCAPD2, NCAPG, NCAPG2, NCAPH, NCAPH2, NDC1, NDC80, NDE1, NEIL3, NEK2, NEURL1B, NONO, NSD2, NUCKS1, NUF2, NUSAP1, NXT2, PARPBP, PBK, PCLAF, PGAM1, PGK1, PHF19, PHGDH, PIF1, PIMREG, PKM, PLK1, PLK4, PPIA, PPP1CA, PRC1, PRDX4, PRELID1, PSAT1, RACGAP1, RACK1, RAD21, RAD51AP1, RAN, RANGAP1, RBBP7, RCC1, REEP4, RPLP0, RPN1, RPN2, RPS19, RPS2, RPSA, RRM1, RRM2, RTCB, SACK1D, SAE1, SAPCD2, SDF2L1, SGO1, SHCBP1, SKA2, SKA3, SLC16A3, SLC24A5, SMC1A, SMC2, SMC4, SMTN, SNRPD1, SPAG5, SPC24, SPC25, SPP1, SRRT, STIL, STMN1, TACC3, TAGLN2, TBC1D31, TCF19, TCP1, TEDC1, TICRR, TK1, TLR2, TMEM138, TMPO, TMX1, TNF, TOP2A, TPX2, TRIP13, TROAP, TSPO, TTF2, TTK, TUBA1B, TUBA1C, TUBB, TUBB4B, TUBB6, UBE2C, UHRF1, VDAC3, VMP1, XPO1, ZWILCH

Column: NIHMS907763-supplement-7.xlsx-Sheet1-Genes_up-regulated_in_Cluster_6
Caption: Ifi30 were found among the genes most significantly correlated with age in human microglia (**Table S6**)
Genes (500): ACACA, ACER3, ACOD1, ACTR3, ACTR3B, ADAR, AKR1A1, ALDOA, ANKH, ANXA2, ANXA5, APBB2, APLP2, APOBEC3B, APOC2, APOE, ARL5C, ARPC1B, ASS1, ATF3, ATP13A2, ATP1A3, ATP5F1C, ATP5MC2, ATP5MJ, ATP6V1A, ATP6V1B2, ATP6V1C1, ATXN10, AXL, B2M, BAIAP2L2, BCAR3, BCL2A1, BCL2L1, BHLHE40, BTF3, C19orf38, C1QA, C1QC, C2, C3, C3AR1, C4A, C4B, CACNA1S, CADM1, CAPG, CCDC86, CCL2, CCL3L3, CCL4, CCL5, CCRL2, CD180, CD200R1L, CD22, CD244, CD274, CD300LF, CD34, CD40, CD44, CD48, CD5, CD63, CD68, CD69, CD72, CD74, CD83, CD84, CD9, CDKN1A, CERS6, CFB, CH25H, CHST2, CIITA, CLCN7, CLEC7A, CLIC4, CLTA, CMPK2, CNDP2, COA5, COL9A3, COPS9, COX4I1, COX6A2, COX7A2L, COX8A, CPD, CRIP1, CS, CSF1, CSF3R, CSPG4, CST7, CSTB, CTSA, CTSB, CTSC, CTSE, CTSH, CTSV, CTSZ, CXCL10, CXCL16, CYBB, CYP4F2, DAXX, DDHD1, DDX60, DGAT2, DGKZ, DHX58, DPP7, DRAM1, DTX3L, EEF1A1, EEF1B2, EEF1D, EEF1G, EEF2, EHD1, EIF3A, EIF3E, EIF3F, EIF3H, EIF3K, EIF4B, EPSTI1, ERGIC3, FABP3, FABP5, FAM20C, FAU, FCER1G, FCGR1A, FCGR2B, FCGR3A, FCGR3B, FGD6, FGL2, FGR, FLT1, FN1, FTH1, FTL, FXYD5, FXYD6, GAA, GABARAP, GADD45B, GAPDH, GAS2L3, GAS7, GBP2, GBP6, GCNT2, GDE1, GFAP, GHITM, GLB1, GLTP, GM2A, GNAS, GNG12, GNG5, GNPTAB, GNS, GOT1, GPI, GPNMB, GPR65, GPR84, GPX3, GRINA, GRN, GSAP, GUSB, HCAR2, HEBP1, HELZ2, HERC6, HEXA, HGF, HIF1A, HLA-A, HLA-DMA, HLA-DQA1, HLA-DQB1, HLA-DRB5, HLA-E, HLA-G, HPSE, HSP90AB1, HSPA8, HSPE1, HVCN1, ICAM1, ID2, IER2, IFI16, IFI30, IFI35, IFI44, IFI44L, IFIH1, IFIT1B, IFIT2, IFIT3, IFITM2, IFITM3, IFNAR2, IGBP1, IGF1, IL12B, IL18BP, IL1B, IL1RN, IL2RG, INF2, IRF7, ISG15, ISG20, ITGAX, ITGB2, KIAA1217, KLHL6, KLRB1, LAG3, LAMP1, LAMP2, LAP3, LARS2, LAT2, LDHA, LDLR, LGALS3, LGALS3BP, LGALS9B, LILRB4, LIPA, LOX, LPL, LRPAP1, LRRC8A, LY6E, LY86, LY9, LYST, LYZ, MAN2B1, MAN2B2, MCUB, MFSD1, MFSD12, MIF, MOV10, MPEG1, MS4A7, MTHFR, MYO1E, MYO5A, MYO9B, NACA, NAGLU, NAMPT, NAPA, NCEH1, NCF2, NCSTN, NDUFA1, NECTIN4, NELFCD, NFE2L2, NFKB2, NFKBIA, NFKBIZ, NLRC5, NME2, NPC2, NPM1, NRP1, OAS1, OAS2, OAS3, OASL, OGFR, OPTN, OS9, OXCT1, P2RX4, PABPC1, PARP10, PARP12, PARP14, PARP9, PBXIP1, PDCD1, PEA15, PEBP1, PFDN5, PFKFB3, PFKL, PGAM1, PGK1, PHF11, PIK3AP1, PKM, PLAC8, PLAUR, PLBD2, PLD3, PLEK, PLEKHA1, PLEKHM2, PLEKHO2, PLK3, PML, PNPLA7, PRDX1, PRR5L, PSAP, PSAT1, PSMB8, PSMB9, PSME1, PTCHD1, PTGER4, PTPRC, RAB7B, RACK1, RAI14, RAP2B, RASGEF1B, RASSF4, RENBP, RIGI, RPL10, RPL10A, RPL12, RPL13, RPL13A, RPL14, RPL15, RPL17, RPL18, RPL18A, RPL19, RPL21, RPL22, RPL23, RPL24, RPL27, RPL27A, RPL28, RPL3, RPL31, RPL35, RPL35A, RPL37, RPL37A, RPL38, RPL39, RPL4, RPL5, RPL6, RPL7, RPL7A, RPL8, RPL9, RPLP0, RPLP2, RPS10, RPS11, RPS12, RPS13, RPS14, RPS15, RPS15A, RPS16, RPS17, RPS18, RPS19, RPS2, RPS20, RPS21, RPS23, RPS24, RPS25, RPS26, RPS27A, RPS28, RPS29, RPS3, RPS4Y1, RPS5, RPS6, RPS7, RPS8, RPS9, RPSA, RSAD2, RTCB, RTP4, SAMD9L, SAMHD1, SASS6, SAT1, SCIMP, SCPEP1, SDC3, SDCBP, SDF4, SERP1, SERPINE2, SH3BGRL3, SH3PXD2B, SHISA5, SIGLEC1, SLAMF8, SLAMF9, SLC11A1, SLC25A3, SLC25A5, SLC2A6, SLC6A6, SLFN13, SLFN5, SOAT1, SOCS3, SOWAHC, SP110, SPINT1, SPP1, SPRY2, SQSTM1, SSR4, ST14, STAT1, STAT2, SULF2, TAP1, TBC1D8, TCP1, TCTN1, TEKTIP1, TENT5C, TESK1, TGFBR2, TGIF1, TIMP2, TKT, TLR1, TLR2, TMED3, TMEM106A, TMEM160, TMEM184B, TMEM51, TMEM87A, TNFSF8, TNS1, TNS3, TOMM6, TOR3A, TPD52, TPI1, TPT1, TREM2, TREML2, TREX1, TRIM14, TRIM25, TRIM6-TRIM34, TSPAN17, TSPO, TST, TTYH2, TUBB6, TYROBP, UAP1L1, UBA7, UBE2L6, UCP2, USP18, VCAM1, VKORC1, VMP1, XAF1, XYLT1, ZBP1, ZC3HAV1, ZFYVE26, ZMYND15, ZNFX1, ZUP1
